Gene lists read by software from the paper's tables and supplementary files (Rummagene). Names were converted to human gene symbols, whatever the organism studied; row order is not kept.

Genes (7): ABCB6, SOD1, SLC48A1, SLC7A11, FECH, NQO1, FTH1
Column: main.nxml--Gene
Caption: have summarised relevant Nrf2 targets based on their association to CEC and/or FECD in **Table 1**  Summary of genes regulated by Nrf2 relevant to CEC and FECDNQO1Prdx1/6SODABCB6FTH1TLFECHHO1SLC48A1BLVRA/BSLC7A11GPx4

Paper: PMC7578533
